Paper: PMC11226837
Gene lists read by software from the paper's tables and supplementary files (Rummagene). Names were converted to human gene symbols, whatever the organism studied; row order is not kept.

Column: mmc1.docx-0-Table_S1_List_of_genes_analysed_in_Nanostring_for_neuronal_characterisation
Genes (33): MAP2 CNOT10 ISL1 RCOR1 TH GRIA2 L1CAM RABEP2 EID2 TUBB3 TADA2B GAD2 NKX2-1 GRIN1 CHAT RCOR2 MTO1 NANOG PAX6 REST RCOR3 AARS1 SYN1 MAPT DLX1 ASB7 NDRG4 GRIA1 CCDC127 ZNF324B GNG3 SUPT7L DLX2

Column: mmc1.docx-2-Table_S3_List_of_primers_used_for_RT-qPCR
Genes (12): REST RCOR1 SLC17A7 MAP2 RCOR2 PAX6 TBR1 PPIA GFAP GAD1 GAPDH RCOR3

Column: mmc1.docx-3-Table_S4_Primary_antibodies_used_for_immunocytochemistry
Genes (7): MAP2 GFAP SOX9 SLC17A7 NFIB ALDOC SLC1A2
